Gene lists read by software from the paper's tables and supplementary files (Rummagene). Names were converted to human gene symbols, whatever the organism studied; row order is not kept.

Genes (100): VRK1 H2AX ARHGAP11A CENPU KPNA2 SPC25 PYCARD KIF2C SBSN HMGB2 CDCA5 PIF1 CCL2 SMC4 CEP55 RRM1 BTG3 PLAU MAD2L1 AURKA SOCS1 CDKN2D SPAG4 PAX6 SACK1D KIF23 ZP1 RRM2 ADAM8 CKS2 CRABP2 MXD3 PLK1 CENPK GTSE1 AURKB NCAPG KIF20B HAS1 KNSTRN CDC20 DBF4 UBE2C MNS1 ATAD2 PBK MAFB DHRS2 SPDL1 NEK2 TOP2A CENPA CDCA3 CCDC85B HMMR SGO1 EIF1AY SCD TPX2 FBXO5 CENPE SNAPC1 NUSAP1 CCNB2 RACGAP1 MKI67 CCNB1 UBE2T KRT8 ANLN TMPO DEPDC1 CCNA2 CENPF PCNA DNALI1 MND1 PRC1 TACC3 NUF2 H4C3 FDCSP TIMP3 ASF1B HJURP PIMREG CDCA8 ATP2A3 CLSPN CLIC3 REEP4 FAM111A BNIP3 ASPM CKAP2 CDK1 RFC3 ARL6IP1 TYMS ESCO2
Column: aging-11-102282-s001.xlsx-10_Genes-EnsemblID; aging-11-102282-s001.xlsx-10_Genes-GeneName
Caption: at k=4, 6, 8 and 10 (Figure 1C). The top 100 differential expression genes (**Supplementary Table 1**)

Paper: PMC6781999
